Paper: PMC5929421 (part 1 of 5)
Source: Rummagene, which extracts columns of genes from supplementary tables. Genes are given as human symbols even where the study used another organism, and not in the table's order.

Column: oncotarget-09-19730-s004.xlsx-BJ-Gene_Set_Seed
Caption: significantly enriched among the regulated genes for each cell line stage (complete results in **Supplementary Table 3**)
Genes (75): ACE, AKT1, APP, AR, ATF3, ATF4, BMP2, BMP4, CEBPA, CEBPB, CREB1, DCN, DDIT3, E2F1, EDN1, EGF, EGFR, EGR1, EPO, ESR1, F2, FGF1, FGF2, FOS, FOXO1, GNRH1, GSK3B, HGF, HIF1A, IFNG, IGF1, IL17A, IL1A, IL1B, IL6, INS, JUN, KLF4, KRAS, LEP, MAP2K1, MAPK1, MAPK14, MAPK3, MAPK8, MTOR, MYOCD, NFE2L2, NFKB1, NGF, NOTCH1, NR3C1, PLAU, PPARG, PRRT2, PTGS2, PTH, PTHLH, PTK2, RELA, SETD2, SMAD3, SMARCA4, SP1, SPARC, SRC, SRF, STAT3, TGFB1, TGFB2, TGFBR1, TLR4, TNF, TP53, VEGFA

Column: oncotarget-09-19730-s004.xlsx-BJ_hTERT-Gene_Set_Seed
Caption: significantly enriched among the regulated genes for each cell line stage (complete results in **Supplementary Table 3**)
Genes (72): ADIPOQ, AKT1, APP, BMP2, CCL2, CEBPA, CEBPB, CREB1, CRP, CSF2, CTNNB1, EDN1, EGF, EGFR, EGR1, ESR1, F2, FGF2, FOXO1, GSK3B, HGF, HIF1A, IFNB1, IFNG, IGF1, IKBKB, IL10, IL13, IL17A, IL1A, IL1B, IL33, IL4, IL6, INS, JUN, LEP, MAP2K1, MAPK1, MAPK14, MAPK3, MAPK8, MTOR, NFKB1, NFKBIA, NGF, NR3C1, OSM, PGR, PPARA, PPARG, PRRT2, PTEN, PTGS2, RELA, RHOA, SETD2, SMAD3, SOAT1, SP1, STAT1, STAT3, TGFB1, TLR2, TLR3, TLR4, TNF, TNFSF12, TP53, VDR, VEGFA, WNT5A

Column: oncotarget-09-19730-s004.xlsx-BJ_hTERT_SV40-Gene_Set_Seed
Caption: significantly enriched among the regulated genes for each cell line stage (complete results in **Supplementary Table 3**)
Genes (80): ADIPOQ, AGTR1, AKT1, ALB, APP, ARNT, ATF4, BMP4, BMP7, CCL2, CCN2, CD36, CEBPB, CRP, CSF2, DDIT3, EGF, EPAS1, F2, FGF2, FOXO1, FOXO3, GSK3B, HGF, HIF1A, IFNB1, IFNG, IFNW1, IGF1, IGF2, IL10, IL13, IL17F, IL1A, IL1B, IL1R1, IL4, IL6, INS, JUN, KLF6, KRAS, LPAR3, MAP2K1, MAPK1, MAPK14, MAPK3, MAPK8, MIF, MTOR, MYC, MYD88, NFKB1, NGF, NR3C1, OSM, PI3, PPARA, PPARG, PRKCA, PRL, PRRT2, RELA, S1PR2, SAA1, SETD2, SP1, STAT3, TGFA, TGFB1, TGFBR1, TLR2, TLR3, TLR4, TNF, TNFRSF1A, TP53, TXNIP, VEGFA, ZFP36

Column: oncotarget-09-19730-s004.xlsx-BJ_hTERT_SV40_RasG12V-Gene_Set_Seed
Caption: significantly enriched among the regulated genes for each cell line stage (complete results in **Supplementary Table 3**)
Genes (77): ADIPOQ, BMP4, CCN2, CD40, CSF2, EGF, EGFR, EIF2AK2, ESR1, ETS1, F2, FGF2, HGF, HIF1A, HRAS, IFNA1, IFNA2, IFNB1, IFNG, IFNL1, IFNW1, IGF1, IL10, IL13, IL17A, IL17F, IL18, IL1A, IL1B, IL22, IL27, IL4, IL6, INS, IRF1, IRF2, IRF3, IRF9, JAK1, JUN, KRAS, LTA, LTBR, MAP2K1, MAPK1, MAPK14, MAPK3, MAPK8, MAVS, MYD88, NFKB1, PPARG, PRKCD, PRRT2, PTGS2, PTPN11, RAF1, RELA, RIGI, SOAT1, SOCS1, SP1, STAT1, STAT2, STING1, TGFB1, TGFB2, TLR2, TLR3, TLR4, TLR7, TLR9, TNF, TP53, TRIM63, VEGFA, WNT5A

Column: oncotarget-09-19730-s005.xlsx-Primary_vs_Immortalized-ENSGID
Caption: DEGs identified across the model stages (Figure 3A, Table 1, Supplementary Tables 1 and **4**)
Genes (1872): A2M, AAMDC, AARD, ABCA1, ABCA2, ABCB1, ABCC2, ABCC9, ABHD12B, ABHD14B, ABHD17C, ABHD2, ABI3, ABI3BP, ABL2, ABLIM1, ACADSB, ACE, ACKR3, ACKR4, ACO1, ACOT11, ACOT7, ACOX2, ACP3, ACP5, ACSL5, ACSM5, ACTA2, ACTB, ACTC1, ACTG1, ACTG2, ACTR3C, ACVRL1, ADA2, ADAM10, ADAM12, ADAM17, ADAM19, ADAM23, ADAM8, ADAM9, ADAMTS12, ADAMTS14, ADAMTS2, ADAMTS5, ADAMTSL1, ADCY4, ADGRD1, ADGRE1, ADGRF3, ADGRF4, ADGRG6, ADH1B, ADORA2A, ADORA2B, ADPRH, ADRA1B, ADRB2, AEBP1, AFF3, AGA, AGPAT4, AGT, AGTR1, AHR, AIM2, AIMP2, AK4, AKAP12, AKNAD1, AKR1B1, AKR1C1, AKR1C2, AKR1C3, AKR1E2, ALDH1A1, ALDH1A2, ALDOC, ALMS1, ALYREF, AMOTL1, AMPD3, AMPH, ANG, ANGPTL2, ANGPTL4, ANK2, ANKFN1, ANKRD1, ANKRD18A, ANKRD29, ANKRD45, ANO2, ANO3, ANPEP, ANTXR2, ANXA1, ANXA3, AOPEP, AOX1, AP1AR, AP1S2, APBA2, APBB1IP, APCDD1, APCDD1L, APLP1, APOBEC3G, APOD, APOL1, APOL2, APOL3, APOL6, ARG2, ARHGAP21, ARHGAP44, ARHGDIB, ARHGEF28, ARHGEF35, ARHGEF4, ARID5A, ARID5B, ARL4C, ARLN, ARPP19, ARRB1, ARRDC4, ARSB, ASB5, ASPHD2, ASS1, ASTN2, ATAD3B, ATF3, ATF7IP2, ATOH8, ATP10A, ATP2B1, ATP6V1B2, ATP7B, AVPI1, AZIN2, B3GALT2, B3GNT5, B3GNT8, B4GALNT1, B4GAT1, B9D1, BAALC, BACE2, BACH1, BAIAP2L2, BAMBI, BATF2, BCAT2, BCHE, BCL2A1, BCL7C, BCS1L, BDKRB1, BDKRB2, BDNF, BEND7, BEX1, BEX2, BEX4, BFSP1, BGN, BIRC2, BIRC3, BLM, BMAL2, BMP2, BMPER, BMPR1A, BNC2, BNIP3, BNIP3L, BOK, BRINP1, BRINP3, BST1, BST2, BTG2, BTN2A2, BTN3A1, BTN3A2, BTN3A3, BTRC, C10orf105, C14orf132, C16orf95, C17orf107, C17orf58, C1QTNF1, C1QTNF5, C1R, C1RL, C1orf115, C1orf198, C21orf91, C3, C3AR1, C3orf70, C4A, C5orf63, C6orf141, C9orf40, CA11, CA12, CA13, CA9, CABCOCO1, CABLES1, CABYR, CACNA1A, CACNA2D3, CACUL1, CACYBP, CADM1, CADM4, CADPS2, CALB1, CAMK1G, CAMK2N2, CAMK4, CAMTA2, CAND2, CAPG, CARD16, CARD9, CASP1, CASP10, CAVIN1, CAVIN3, CBS, CCBE1, CCDC102B, CCDC152, CCDC158, CCDC167, CCDC180, CCDC34, CCDC69, CCDC7, CCDC8, CCDC80, CCDC81, CCDC85A, CCIN, CCL11, CCL2, CCL20, CCL28, CCL5, CCL7, CCN2, CCN3, CCN4, CCNA2, CCNB1, CCNE1, CCNG2, CD101, CD109, CD14, CD24, CD274, CD300LG, CD33, CD36, CD55, CD68, CD82, CD83, CDA, CDC20, CDC42EP1, CDCA3, CDCA7, CDH13, CDH18, CDH2, CDH6, CDIN1, CDIP1, CDK18, CDK2AP2, CDKN1C, CDKN2A, CDKN2B, CDON, CDR2L, CDX1, CEBPB, CELF2, CENPF, CENPM, CEP131, CEP152, CEP83, CERS1, CERS2, CFAP69, CFH, CFLAR, CGNL1, CGREF1, CH25H, CHAC1, CHAC2, CHRD, CHST2, CIB2, CKB, CLCA2, CLCN3, CLCN6, CLDN1, CLDN11, CLEC3B, CLGN, CLIC2, CLIC3, CLMP, CLSTN2, CLSTN3, CLU, CLUL1, CMC2, CMKLR1, CMKLR2, CNIH3, CNN1, CNNM2, CNTN3, COBLL1, COL11A1, COL12A1, COL14A1, COL15A1, COL16A1, COL1A1, COL21A1, COL4A1, COL4A2, COL4A6, COL5A1, COL5A3, COL8A1, COL8A2, COLGALT2, COMP, CORIN, COX17, COX7A1, COXFA4L3, CPA4, CPA5, CPE, CPED1, CPLANE1, CPM, CPNE8, CPPED1, CPXM1, CPXM2, CRABP2, CREB5, CREBRF, CREG1, CRIP1, CRISPLD2, CRLF1, CRYAB, CRYBG1, CRYBG3, CRYM, CSDC2, CSF1, CSF2, CSF3, CSGALNACT1, CSMD1, CSMD2, CSRP2, CST6, CTHRC1, CTNS, CTSB, CTSC, CTSH, CTSK, CTSL, CTSS, CUZD1, CXCL1, CXCL10, CXCL11, CXCL16, CXCL2, CXCL3, CXCL5, CXCL6, CXCL8, CYGB, CYLD, CYP27B1, CYP2E1, CYP2J2, CYP39A1, CYP3A7, CYP51A1, CYP7B1, DAAM2, DAB1, DACT1, DAPK2, DAZL, DBF4B, DBN1, DCAF15, DCAKD, DCLK1, DDIT4, DDIT4L, DDO, DDR2, DDX39A, DDX6, DDX60, DDX60L, DEDD2, DENND10, DENND2A, DENND2D, DEPDC7, DEPP1, DERL3, DES, DGAT2, DGCR6, DGKI, DHCR7, DHRS3, DHRS7, DHX32, DHX34, DHX58, DIRAS1, DLL4, DLX1, DMC1, DMD, DMRTA1, DNAAF19, DNAH11, DNAJA4, DNAJB4, DNAJC22, DNAJC6, DNER, DOC2A, DOCK2, DOCK4, DOK3, DPF3, DPP4, DPYSL3, DRAM1, DRC10, DROSHA, DTNA, DTX3L, DUSP1, DUSP10, DUSP2, DUSP4, DUSP5, DYNLL1, DYRK3, E2F7, E2F8, ECE1, ECHDC3, EDEM2, EDIL3, EDN1, EEF1A2, EEIG1, EEPD1, EFHD1, EFNA5, EFNB1, EFNB2, EFNB3, EGF, EGFL6, EGFLAM, EGR1, EGR2, EHD2, EHD3, EHF, EIF2AK2, EIF4B, EIF4E3, EIF4EBP3, ELF1, ELF3, ELK3, ELL2, ELN, ELOVL7, EMC10, EMILIN2, EML1, ENPP2, EPB41L3, EPDR1, EPG5, EPHA5, EPHB1, EPHB2, EPHB3, EPHB4, EPHX4, EPSTI1, ERAP1, EREG, ERMP1, ERN1, ESM1, ESPNL, ETS2, ETV1, ETV7, EVA1A, EVC, EVC2, EXO5, EXOC6, EYA4, EZR, F10, F2R, F2RL1, F3, FAAH, FAAP100, FABP3, FABP5, FADS1, FADS2, FAIM, FAM131A, FAM131B, FAM171A1, FAM174B, FAM180A, FAM187A, FAM20A, FAM222A, FAM43B, FAT1, FAT4, FBF1, FBLN2, FBN1, FBN2, FBRSL1, FBXL17, FBXO32, FCGR2A, FCMR, FCRLA, FERMT2, FES, FEZ2, FGD4, FGF11, FGF20, FGF5, FGF7, FGFRL1, FHIP1A, FHL1, FHL2, FHOD3, FILIP1, FKBP5, FLNA, FLNB, FLNC, FLVCR2, FMN2, FMNL1, FMO1, FMOD, FN1, FNDC10, FNIP1, FOXF1, FOXL1, FOXL2, FOXL2NB, FOXO1, FOXP2, FOXQ1, FRAS1, FRAT1, FRAT2, FST, FSTL3, FTH1, FUT4, FYN, GABARAPL1, GABRP, GADD45B, GAL, GALNT16, GALNT18, GANAB, GAREM2, GAS2L1, GAS7, GASK1B, GBA1, GBGT1, GBP2, GBP4, GCAT, GCC2, GCH1, GCLC, GCNT2, GCNT3, GCOM1, GDA, GDAP1, GDF5, GDF6, GEM, GEN1, GFOD1, GFPT2, GFRA1, GGACT, GGT5, GHDC, GIMAP2, GIPC2, GJA3, GK, GLB1, GLDN, GLI1, GLI2, GLIS3, GLRX, GLRX3, GLS, GM2A, GNAO1, GNPDA1, GOLGA8A, GPAT2, GPAT3, GPC6, GPD1L, GPM6B, GPR162, GPR17, GPR39, GPR4, GPRASP1, GPRC5B, GPX7, GREM2, GRIA1, GRIN2A, GRIN2D, GRK5, GRP, GSPT2, GSTM3, GSTM5, GSTO1, GTF2I, GTF2IRD2, GTPBP4, GUCY1A2, H2AX, HACD1, HACD2, HACD4, HAND2, HAS2, HCLS1, HDAC9, HELZ2, HENMT1, HEPACAM, HERC1, HERC2, HERC5, HERC6, HEXB, HGF, HHAT, HHEX, HHIPL1, HHLA1, HIVEP1, HIVEP2, HIVEP3, HK1, HMCN1, HMGA2, HMGB1, HMGCR, HMGCS1, HMGN2, HNMT, HOMER2, HOXA1, HOXD8, HPCAL1, HPDL, HPS1, HPSE, HPSE2, HR, HRAS, HRH1, HS1BP3, HS2ST1, HS3ST5, HSD11B1, HSD17B10, HSD17B2, HSD17B7, HSPA12A, HSPB1, HSPB2, HSPB3, HSPB6, HSPB7, HSPG2, HTR1B, HTR2B, HTRA3, HTT, HUNK, HVCN1, HYI, HYLS1, ICAM1, ID1, ID2, ID3, ID4, IDE, IDH1, IER5L, IFI16, IFI35, IFI44, IFI44L, IFI6, IFIH1, IFIT1, IFIT2, IFIT3, IFIT5, IFITM1, IFNAR2, IFT172, IGDCC4, IGF2, IGF2BP1, IGF2BP3, IGF2R, IGFBP2, IGFBP3, IGFL3, IHO1, IKZF5, IL11, IL12A, IL13RA2, IL17RE, IL18, IL18R1, IL19, IL1A, IL1B, IL1R1, IL1RN, IL24, IL27RA, IL32, IL4I1, IL6, IL6ST, INA, INHBA, INHBB, INHBE, INSIG1, INSYN1, INSYN2B, INTS6L, IPMK, IQCJ-SCHIP1, IQSEC1, IRAG1, IRAK2, IRAK3, IRF1, IRF2, IRF7, IRGQ, ISG20, ISLR, ISM1, ISYNA1, ITGA11, ITGA2, ITGA7, ITGA8, ITGB2, ITGB3, ITIH3, ITIH5, ITPR3, ITPRIP, ITPRIPL1, IVNS1ABP, JADE2, JAM2, JMJD7-PLA2G4B, JPH1, JPH2, JPT1, JUP, KALRN, KATNAL1, KCNAB2, KCNC4, KCNH1, KCNJ15, KCNJ2, KCNK1, KCNK2, KCNK6, KCNK9, KCNMA1, KCNMB2, KCNMB4, KCNN2, KCNS2, KCTD12, KCTD15, KDM6B, KHDRBS3, KIAA0040, KIAA0319L, KIAA0408, KIAA1217, KIAA1755, KIAA1958, KIF13B, KIF18B, KIF20A, KIF24, KIF5B, KIF7, KISS1, KLF10, KLF2, KLF3, KLF4, KLHL24, KLHL38, KLHL5, KPNA5, KREMEN1, KRT19, KRT34, KRT7, KRT8, KRT80, KRT81, KRTAP3-1, KYNU, LACC1, LAMA2, LAMA3, LAMB3, LAMC2, LAMP3, LAPTM5, LBH, LCE1F, LCE2A, LDAF1, LDB2, LDLR, LEF1, LGALS3BP, LHX9, LIF, LIMCH1, LIMD1, LIMD2, LIMS2, LIN7B, LIPA, LIPC, LIPG, LMCD1, LMNB1, LMO7, LMOD1, LOXL2, LOXL3, LOXL4, LPAR1, LPAR3, LPCAT3, LPIN1, LPXN, LRATD1, LRBA, LRIG1, LRIG3, LRP5, LRRC17, LRRC61, LRRC8A, LRRC8B, LRRC8C, LRRK2, LRRN3, LSP1, LSS, LTBP1, LTBP2, LURAP1L, LUZP1, LY6K, LY96, LYN, LYPD3, LYPD6, LYPD6B, LYST, LZTS1, MAB21L1, MACIR, MACROH2A2, MAF, MAFF, MALL, MAMDC2, MAMDC4, MAML3, MAN1A1, MAN2A1, MANEAL, MAP1B, MAP2, MAP3K5, MAP3K7CL, MAP3K8, MAP6, MAP6D1, MAPK13, MAPKBP1, MARCHF10, MARCHF3, MARCHF4, MARCHF8, MARCHF9, MARCKSL1, MASP1, MATN3, MAZ, MBNL3, MBOAT1, MBOAT2, MCAM, MCM10, MCM3AP, MCOLN2, MCOLN3, MCTP1, MDFIC, MDK, MDN1, MECOM, MEDAG, MEGF10, MEGF6, METTL24, MEX3B, MFAP3L, MFAP5, MFGE8, MFHAS1, MFSD2A, MGAM, MGARP, MGAT5B, MGP, MIDN, MINDY2, MIS18BP1, MKX, MME, MMP1, MMP10, MMP14, MMP2, MMP3, MMP7, MOSPD1, MPP2, MPV17L, MRAS, MRPS21, MRTFB, MSC, MSLN, MSMO1, MSR1, MSRB2, MSX2, MT1E, MT1F, MT1X, MTHFR, MTMR1, MTSS1, MTUS1, MUC1, MX1, MX2, MXI1, MYBL1, MYBL2, MYCBP, MYH15, MYL9, MYO15B, MYO1D, MYO5B, MYO7B, MYOM3, MYOZ1, MYZAP, NAAA, NAALADL1, NACAD, NAGK, NAMPT, NBPF3, NCAM2, NCKAP5, NCOA7, NCR3LG1, NDN, NDRG1, NDRG2, NDUFAF3, NDUFC1, NEDD1, NEDD4, NEDD4L, NEDD9, NEFH, NEGR1, NEK3, NEU1, NEURL1B, NFASC, NFATC1, NFATC2, NFE2, NFE2L3, NFIL3, NFKB1, NFKB2, NFKBIA, NFKBIE, NFKBIZ, NGF, NHLRC1, NINJ1, NIPAL4, NIPSNAP3A, NLGN1, NLGN4Y, NLRP3, NMI, NMNAT2, NMRAL1, NOL4L, NOP16, NOTCH3, NOX4, NPAS2, NPC1, NPIPA9, NPIPB5, NPR3, NPTXR, NR1H3, NR2C2AP, NR2F1, NR4A2, NR4A3, NREP, NSUN6, NSUN7, NT5DC1, NT5DC3, NT5E, NTMT1, NTN4, NTRK2, NUAK1, NUB1, NUDT11, NUDT19, NUF2, NXN, NXPH3, NXPH4, NYNRIN, OAS1, OAS2, OAS3, OASL, ODAD2, OLFM1, OLFM2, OLFM4, OLFML1, OLFML2A, OLFML3, OLR1, OPN3, ORAI3, OSBPL10, OSGIN2, OSMR, OSR2, OTUD3, OXCT2, OXTR, P2RX4, P2RX6, P3H2, P4HA1, P4HA3, PABPC5, PADI1, PAG1, PALM, PALM2AKAP2, PAMR1, PANX1, PAPSS2, PAQR5, PAQR8, PARP12, PARP14, PARP8, PARP9, PARPBP, PARVB, PATL2, PAWR, PAX8, PBX3, PC, PCDH7, PCDHB10, PCDHB13, PCDHB14, PCDHB2, PCDHB8, PCDHB9, PCDHGA10, PCDHGA12, PCDHGA6, PCDHGA7, PCDHGB1, PCDHGB4, PCDHGB6, PCDHGB7, PCDHGC3, PCGF5, PCNX2, PCSK5, PCSK6, PCSK7, PDCD4, PDCL3, PDE1C, PDE7B, PDE8B, PDGFA, PDGFRA, PDIA5, PDLIM4, PDLIM7, PDP2, PDPN, PDSS1, PDXP, PDZK1, PELI2, PEX14, PFKFB3, PFKP, PGA3, PGA4, PGM5, PHETA2, PHKA2, PHLDA1, PHLDB2, PHYHD1, PI3, PI4KA, PIANP, PID1, PILRB, PIM1, PIMREG, PITPNM1, PITPNM2, PITPNM3, PITX1, PITX2, PKD1, PKD1L1, PKIG, PKMYT1, PKN3, PLA2G4A, PLAAT3, PLAAT4, PLAC1, PLAC8, PLAT, PLAU, PLB1, PLCXD1, PLCXD3, PLD1, PLEKHG3, PLP2, PLPP2, PLPP4, PLSCR1, PLSCR4, PLXDC1, PLXNA3, PMAIP1, PMEPA1, PMP22, PNMA2, PNMA8A, PNPLA4, PNRC1, PODN, POGLUT3, POLR1G, POM121C, POPDC2, POSTN, POU2F2, PPARA, PPARG, PPDPF, PPIF, PPIP5K2, PPM1H, PPM1K, PPME1, PPP1R13L, PPP1R14A, PPP2R3B, PPP4R4, PRADC1, PRDM6, PRDM8, PRDX6, PRELP, PREX2, PRICKLE1, PRKAR2B, PRKCE, PRKD3, PRKDC, PRKG1, PROCR, PRPH2, PRPS1, PRRG4, PRRX2, PRSS23, PRSS35, PRTFDC1, PRTG, PSG4, PSG5, PSG9, PSMB8, PSMB9, PSME1, PSME2, PTCH2, PTER, PTGDS, PTGES, PTGS1, PTGS2, PTH1R, PTPN3, PTPN4, PTPRB, PTPRH, PTPRN, PTS, PTX3, PXDC1, PXK, PYROXD2, QNG1, QPCT, QRICH2, QSOX1, RAB13, RAB18, RAB27B, RAB3IP, RAB40B, RAB6B, RAB9A, RAC2, RAD51, RADX, RAET1G, RALGPS2, RARRES2, RASA4, RASA4B, RASGRF2, RASGRP2, RASIP1, RASSF8, RBIS, RBM24, RBM34, RBMXL1, RBPMS, RBPMS2, RCAN1, RCAN3, RDH10, RDH11, REL, RELB, RETREG1, RFLNB, RGCC, RGN, RGS10, RGS11, RGS16, RGS17, RGS2, RGS20, RGS3, RGS7BP, RHBDF2, RHOBTB1, RHOJ, RICTOR, RIGI, RIPK2, RIPOR2, RIPOR3, RND3, RNF144B, RNF150, RNF157, RNF175, RNF182, RNF24, RNLS, ROBO2, ROBO3, ROBO4, ROGDI, ROR2, RPL26L1, RPS6KA1, RREB1, RSAD2, RSBN1, RSKR, RSPO3, RSU1, RTN4RL2, RTTN, RUFY3, RUNDC3B, RUNX3, RXFP1, S100A3, S100A4, SAMD1, SAMD11, SAMD5, SAMD8, SAMD9, SAMHD1, SAMTOR, SAPCD2, SASH1, SASS6, SAT1, SATB1, SATB2, SAV1, SAXO2, SBF2, SBSPON, SCAI, SCD, SCGB3A2, SCIN, SCN1A, SCN2A, SCN3A, SCUBE2, SCUBE3, SDHAF3, SDK2, SEC16B, SEC23IP, SEC61A2, SECTM1, SEL1L3, SELENBP1, SELENOW, SEMA3A, SEMA3D, SEMA3F, SEMA6C, SEMA6D, SENP1, SENP7, SEPTIN6, SERP2, SERPINA1, SERPINB2, SERPINB9, SERPING1, SERPINH1, SERTAD1, SERTAD4, SETX, SFRP1, SFT2D2, SGCD, SGK1, SH2B3, SH2D1A, SH2D5, SH3BGR, SH3BGRL2, SH3BP5L, SH3PXD2B, SHC3, SHF, SHFL, SHISAL1, SHOX, SHOX2, SIK3, SIX2, SIX4, SKA3, SKI, SLC10A3, SLC11A1, SLC11A2, SLC14A1, SLC15A3, SLC16A4, SLC16A6, SLC18B1, SLC1A1, SLC1A2, SLC1A4, SLC1A7, SLC22A16, SLC22A4, SLC24A3, SLC25A16, SLC25A20, SLC25A4, SLC25A45, SLC27A4, SLC29A4, SLC2A12, SLC31A1, SLC35G2, SLC36A1, SLC37A2, SLC37A4, SLC38A11, SLC38A2, SLC38A4, SLC38A5, SLC39A14, SLC39A8, SLC40A1, SLC44A1, SLC46A3, SLC4A4, SLC6A15, SLC6A17, SLC7A2, SLC7A7, SLC7A8, SLC8B1, SLC9A9, SLCO2A1, SLCO4A1, SLFN5, SLIT2, SLIT3, SLITRK6, SMAD1, SMAD3, SMAD6, SMAD7, SMAD9, SMARCA4, SMCR8, SMG7, SMN1, SMO, SMOX, SMPDL3A, SMYD2, SNAP25, SNCA, SNCAIP, SNTB1, SNTG2, SNX10, SNX29, SOCS1, SORBS2, SORCS1, SORL1, SP110, SPAG8, SPARC, SPATA13, SPATS2L, SPC24, SPDL1, SPDYE2, SPESP1, SPHKAP, SPIN2A, SPINT2, SPOCK1, SPOCK3, SPON2, SPOUT1, SPSB1, SQLE, SQOR, SQSTM1, SREBF1, SREBF2, SRPX2, SSC5D, ST3GAL1, ST3GAL6, ST6GALNAC3, ST6GALNAC5, STAC, STAG3, STARD10, STAT1, STC1, STEAP1B, STEAP2, STEEP1, STK32B, STMN2, STMN3, STOML1, STON1, STRA6, STRIP2, STS, STX1B, STXBP2, STXBP6, SUGCT, SULF2, SUSD2, SUSD5, SVEP1, SYBU, SYDE2, SYNE2, SYNGR3, SYPL2, SYT1, SYT14, SYT7, SYTL2, SYTL5, TACSTD2, TAFA3, TAGLN, TAPBP, TAPBPL, TBC1D17, TBC1D19, TBC1D2, TBC1D8, TBCB, TCAF2, TCEA3, TCEAL3, TCF7L2, TCP11L2, TDRD7, TEC, TEK, TENT5C, TERT, TES, TEX29, TEX30, TFDP2, TFPI, TFPI2, TFR2, TGFB2, TGFBI, TGFBR3, TGIF1, TGM1, TGM2, THBS1, THBS2, THEMIS2, THNSL2, THSD4, TIFA, TIGD7, TIMM8B, TIMP1, TIMP4, TINAGL1, TLCD1, TLCD4, TLCD5, TLE1, TLN1, TLR3, TLR6, TM4SF1, TM4SF19, TM6SF1, TM6SF2, TM7SF2, TMEM106B, TMEM119, TMEM132A, TMEM140, TMEM143, TMEM150C, TMEM154, TMEM156, TMEM158, TMEM164, TMEM171, TMEM178B, TMEM201, TMEM25, TMEM26, TMEM47, TMEM51, TMEM52B, TMEM53, TMEM67, TMEM71, TMOD1, TMSB15A, TMT1B, TMTC2, TNFAIP2, TNFAIP3, TNFAIP6, TNFAIP8, TNFRSF10B, TNFRSF11B, TNFRSF19, TNFRSF1B, TNFRSF21, TNFSF4, TNFSF9, TNIP1, TNNT1, TNS1, TNS2, TOX2, TP53I11, TPCN1, TPD52L1, TPK1, TPM1, TPM2, TPST1, TRABD2A, TRAF1, TRAF2, TRAF3IP2, TRAF5, TRANK1, TRIB2, TRIB3, TRIM25, TRIM36, TRIM38, TRIM55, TRIM7, TRMT13, TRO, TRPA1, TRPC4, TRPC6, TRPV4, TSC22D1, TSKU, TSLP, TSPAN1, TSPAN11, TSPAN15, TSPAN2, TSPAN5, TSPOAP1, TSPYL5, TTC9, TTLL7, TUB, TUBA4A, TUBB2A, TUBB3, TUFT1, TUSC1, TVP23C-CDRT4, TXNIP, TYMP, UBE2L6, UCP2, UGT2B7, USP18, USP44, USP53, UST, VAMP8, VASH1, VASP, VAT1L, VCAN, VDR, VEGFA, VEPH1, VIM, VIT, VLDLR, VPS13D, VPS37C, VPS41, VPS45, VWA5A, VWCE, VWDE, WASF2, WBP1L, WBP2, WDR62, WFDC1, WIPI1, WIZ, WLS, WNK4, WNT10B, WNT2, WNT7B, WTAP, XAF1, XDH, XPC, XYLT1, YPEL2, YPEL4, YWHAH, ZBED6, ZBTB10, ZBTB46, ZBTB47, ZBTB7B, ZC3H12A, ZC3H12C, ZDHHC11, ZDHHC4, ZFHX2, ZFP3, ZFPM2, ZNF135, ZNF185, ZNF239, ZNF276, ZNF277, ZNF382, ZNF398, ZNF418, ZNF439, ZNF470, ZNF480, ZNF485, ZNF502, ZNF518B, ZNF544, ZNF608, ZNF626, ZNF630, ZNF662, ZNF671, ZNF695, ZNF718, ZNF730, ZNF736, ZNF738, ZNF778, ZNF793, ZP4, ZRANB1, ZSCAN18, ZSWIM5
